Paper: PMC3689780
Gene lists read by software from the paper's tables and supplementary files (Rummagene). Names were converted to human gene symbols, whatever the organism studied; row order is not kept.

Column: pone.0066267.s002.docx-0-Gene
Caption: 5 min; 40 cycles at 95°C for 15 s, annealing temperature listed on the **Table S1**  The primer sequence of DEG used for qRT-PCR analysis.(DOCX)  Click here for additional data file
Genes (30): MFSD2A MMP9 LHX8 IGF2BP2 PPP1R3C CYP17A1 EEF1A2 CCR2 TPM2 STRA6 TBX5 CCL2 ERBB3 TBX15 TCF21 ISL1 CD163 GAPDH DGAT2 ZIC1 BDNF EN1 FGF7 ITGAM TNMD UCP1 ACTB FASN ADAM23 SLPI

Column: pone.0066267.s004.docx-0-
Caption: 0.0,85, O: Pearson’s r = 0.96, and S: Pearson’s r = 0.95 (Figure 2, **Table S3**)  Quantitative RT-PCR validation of DEGs in each adipose tissue. (DOCX)  Click here for additional data file
Genes (10): PPP1R3C TNMD CD163 TPM2 FASN CCL2 DUSP23 DGAT1 ITGAM CCR2

Column: pone.0066267.s004.docx-2-
Caption: 0.0,85, O: Pearson’s r = 0.96, and S: Pearson’s r = 0.95 (Figure 2, **Table S3**)  Quantitative RT-PCR validation of DEGs in each adipose tissue. (DOCX)  Click here for additional data file
Genes (9): MMP9 TCF21 MFSD2A UCP1 ZIC1 FGF7 BDNF TBX15 ISL1

Column: pone.0066267.s004.docx-4-
Caption: 0.0,85, O: Pearson’s r = 0.96, and S: Pearson’s r = 0.95 (Figure 2, **Table S3**)  Quantitative RT-PCR validation of DEGs in each adipose tissue. (DOCX)  Click here for additional data file
Genes (8): TBX5 EN1 EEF1A2 LHX8 FASN ERBB2 ADAM23 STRA6
